Gene lists read by software from the paper's tables and supplementary files (Rummagene). Names were converted to human gene symbols, whatever the organism studied; row order is not kept.

Genes (7): EZH2, JARID2, KAT8, KDM1A, KDM6A, KMT2A, KMT2C
Column: main.nxml--Proteins
Caption: (AS) system, and the final score for each assessed protein has been shown in **Table 4**  Allred Score for IHC of epigenetic markersPLU1/JARID1BJARID2EZH2LSD1H3K4me1H3K4me3MLL1MLL3KDM6AMYST1H4K16acH3K27me3

Paper: PMC9429555
